Paper: PMC12692321
Gene lists read by software from the paper's tables and supplementary files (Rummagene). Names were converted to human gene symbols, whatever the organism studied; row order is not kept.

Column: ijms-26-11580.nxml-Table_1-mRNA
Genes (6): ENO1, GLRX2, PLOD1, PRDX4, TAGLN2, TMED9
